Paper: PMC12663446
Gene lists read by software from the paper's tables and supplementary files (Rummagene). Names were converted to human gene symbols, whatever the organism studied; row order is not kept.

Column: 41598_2025_Article_26858.nxml-Table_1-Target_gene
Genes (6): CCND1, CCNE1, CDC25A, CDC6, E2F1, GAPDH
